Source: Rummagene, which extracts columns of genes from supplementary tables. Genes are given as human symbols even where the study used another organism, and not in the table's order.

Genes (8): ADAM8 ILF3 PPEF1 QKI RIGI SNRPA SSB YBX1
Column: thnov14p3246.nxml-Table_1-RNA_binding_protein

Paper: PMC11155408
